Paper: PMC6089146
Gene lists read by software from the paper's tables and supplementary files (Rummagene). Names were converted to human gene symbols, whatever the organism studied; row order is not kept.

Column: CAM4-7-3630-s001.docx-0-Gmax
Caption: 7% of OVASC‐1 cells were in the parental G1 stage (Figure 1C, and Table **S1**)  Click here for additional data file
Genes (5): GPANK1 C6orf47 BAG6 CLIC1 PRB3
